Paper: PMC10776243
Source: Rummagene, which extracts columns of genes from supplementary tables. Genes are given as human symbols even where the study used another organism, and not in the table's order.

Column: uxad087_suppl_supplementary_material.docx-1-Gene_name
Caption: biotin anti-human CD14. Cells were then stained with FITC Streptavidin (BioLegend, 1:500, cat. 405202; **Supplementary Table 1**)  Click here for additional data file
Genes (43): ATF3 ATF7 C4B CA14 CASP8AP2 CCR9 CD244 CDH17 COX4I1 FGR FOSB FOXJ1 GRM2 KLRC2 KLRC3 KLRC4 LASP1NB MAOB MT-CO1 MT-CO3 MT-CYB MT-ND1 MT-ND2 MT-ND3 MT-ND4 MT-ND4L MT-ND5 MT-ND6 MTX3 NCR1 NDUFAF5 NR4A2 PIGZ PP2D1 RPS10 RPS16 RPS17 SLC25A34 SULF2 TMEM119 WNT16 ZC3H10 ZNF780A

Column: uxad087_suppl_supplementary_material.docx-1-ENSG
Caption: biotin anti-human CD14. Cells were then stained with FITC Streptavidin (BioLegend, 1:500, cat. 405202; **Supplementary Table 1**)  Click here for additional data file
Genes (33): ATF3 ATF7 C4B CA14 CASP8AP2 CCR9 CD244 CDH17 COX4I1 FGR FOSB FOXJ1 GRM2 KLRC2 KLRC3 KLRC4 LASP1NB MAOB MTX3 NCR1 NDUFAF5 NR4A2 PIGZ PP2D1 RPS10 RPS16 RPS17 SLC25A34 SULF2 TMEM119 WNT16 ZC3H10 ZNF780A
